Paper: PMC3836234 (part 2 of 7)
Gene lists read by software from the paper's tables and supplementary files (Rummagene). Names were converted to human gene symbols, whatever the organism studied; row order is not kept.

Column: NIHMS53739-supplement-6.xlsx-Gene_sets-Unnamed_85
Caption: The list of the specific gene sets analysed and their sources are available in **Supplementary Table 4**
Genes (12): TYMS, GOT1, PREPL, PRR16, TNF, MEAK7, TRAF3, NCAPG2, SLCO2B1, IL15, EGLN3, SCARA3

Column: NIHMS53739-supplement-6.xlsx-Gene_sets-Unnamed_86
Caption: The list of the specific gene sets analysed and their sources are available in **Supplementary Table 4**
Genes (13): DHRS3, MAP3K2, IL1A, DCAF8, TXN, ZCCHC24, BAG3, SSX3, LMNB1, ELAVL2, FLNB, LAMC2, NBEAL1

Column: NIHMS53739-supplement-6.xlsx-Gene_sets-Unnamed_87
Caption: The list of the specific gene sets analysed and their sources are available in **Supplementary Table 4**
Genes (13): VAMP4, FLRT3, IL1RAP, STARD8, PDE4DIP, MAP3K7, ELL2, CRIM1, ARHGAP28, SLC27A2, UCK2, CLSPN, TIFA

Column: NIHMS53739-supplement-6.xlsx-Gene_sets-Unnamed_88
Caption: The list of the specific gene sets analysed and their sources are available in **Supplementary Table 4**
Genes (13): ZFP36L1, MAPK14, CLIC5, LAPTM5, KIF15, ZNF546, SGMS1, ENPP1, HMGA2, TXNRD1, FN1, IL6, GALNT15

Column: NIHMS53739-supplement-6.xlsx-Gene_sets-Unnamed_89
Caption: The list of the specific gene sets analysed and their sources are available in **Supplementary Table 4**
Genes (13): PKP2, INPP4B, DPT, PBK, CDC20, CA12, SGMS1, MAPK3, GNG10, EXT1, BUB1, FOS, CNOT2

Column: NIHMS53739-supplement-6.xlsx-Gene_sets-Unnamed_90
Caption: The list of the specific gene sets analysed and their sources are available in **Supplementary Table 4**
Genes (12): F13A1, AKR1C2, FABP7, SLC2A1, HEG1, NAMPT, WSCD1, INPP5F, PRR16, FOXQ1, MAPK8, CLIC3

Column: NIHMS53739-supplement-6.xlsx-Gene_sets-Unnamed_91
Caption: The list of the specific gene sets analysed and their sources are available in **Supplementary Table 4**
Genes (14): MPDZ, MBOAT2, RPS24, G0S2, NIPA2, EHF, SRSF11, TAB1, RHOBTB2, CTPS1, TNFRSF19, DRAM1, SCLY, IRF8

Column: NIHMS53739-supplement-6.xlsx-Gene_sets-Unnamed_92
Caption: The list of the specific gene sets analysed and their sources are available in **Supplementary Table 4**
Genes (13): TTC12, LTBP2, GAS1, ITGA1, SPIN3, SH3BP1, CREM, PSRC1, SAMD12, FBN1, TBK1, ZWILCH, RUSC2

Column: NIHMS53739-supplement-6.xlsx-Gene_sets-Unnamed_93
Caption: The list of the specific gene sets analysed and their sources are available in **Supplementary Table 4**
Genes (15): ARHGEF7, FMN2, GJB3, VLDLR, ITGB1, TMEM97, PAMR1, WTIP, FCN3, RUSC2, STAMBPL1, CHMP4B, CREB1, ICAM1, CDK14

Column: NIHMS53739-supplement-6.xlsx-Gene_sets-Unnamed_94
Caption: The list of the specific gene sets analysed and their sources are available in **Supplementary Table 4**
Genes (14): GTPBP10, SGK1, GJB5, MAP3K6, MAX, DDX11, KIF20A, MAPRE3, FGL2, ORC6, MCL1, ADAMTSL4, ITGB5, MAP3K7CL

Column: NIHMS53739-supplement-6.xlsx-Gene_sets-Unnamed_95
Caption: The list of the specific gene sets analysed and their sources are available in **Supplementary Table 4**
Genes (13): BUB1, FJX1, ITGB6, RAF1, GPR39, PHLDB2, SLAMF1, AFG2A, GK, PALLD, AURKB, MCOLN2, OSGIN2

Column: NIHMS53739-supplement-6.xlsx-Gene_sets-Unnamed_96
Caption: The list of the specific gene sets analysed and their sources are available in **Supplementary Table 4**
Genes (13): LRRN1, GLCCI1, PLXNA2, FKBP5, SALL1, ENPP3, MYBL2, JAG1, SNAPC5, BARD1, CD53, TRAP1, FOS

Column: NIHMS53739-supplement-6.xlsx-Gene_sets-Unnamed_97
Caption: The list of the specific gene sets analysed and their sources are available in **Supplementary Table 4**
Genes (14): ERCC6L, ITGA6, KLF6, TP53I11, PTGER4, C14orf93, JUN, METTL1, FOXC1, TNS1, TGFA, GLTP, ACTA1, FMN2

Column: NIHMS53739-supplement-6.xlsx-Gene_sets-Unnamed_98
Caption: The list of the specific gene sets analysed and their sources are available in **Supplementary Table 4**
Genes (12): ISYNA1, KLF6, COL8A1, ATAD2, LY6E, GTPBP2, IL4R, GAS6, JUNB, ABCC1, USF3, ITGB2

Column: NIHMS53739-supplement-6.xlsx-Gene_sets-Unnamed_99
Caption: The list of the specific gene sets analysed and their sources are available in **Supplementary Table 4**
Genes (12): BCL2, AGPAT4, MYCL, TGFBR3, VIM, GATA3, OTOS, SP1, FGFBP1, ENC1, KIF2C, DAB2

Column: NIHMS53739-supplement-6.xlsx-Gene_sets-Unnamed_100
Caption: The list of the specific gene sets analysed and their sources are available in **Supplementary Table 4**
Genes (13): GATA6, TLCD4, ZNF561, H1-4, KLF7, GLDC, FGF2, PTAFR, DAW1, ZBED4, ACE2, SERPINB13, STAT1

Column: NIHMS53739-supplement-6.xlsx-Gene_sets-Unnamed_101
Caption: The list of the specific gene sets analysed and their sources are available in **Supplementary Table 4**
Genes (13): EZR, FOS, HK2, SGSM3, SLC16A14, TNFRSF1B, COQ10B, BCHE, ATRN, GCNT1, STMN1, KLRC4, KLHL13

Column: NIHMS53739-supplement-6.xlsx-Gene_sets-Unnamed_102
Caption: The list of the specific gene sets analysed and their sources are available in **Supplementary Table 4**
Genes (12): WASHC2A, IL6, TNNT2, CLTRN, PON2, GJA5, KLHL26, THRA, DAB2, XCL1, ABCC2, HMGN3

Column: NIHMS53739-supplement-6.xlsx-Gene_sets-Unnamed_103
Caption: The list of the specific gene sets analysed and their sources are available in **Supplementary Table 4**
Genes (12): DUSP16, HNRNPH1, TMEM119, MFSD2A, GNAI1, CBFB, POLE2, PKP2, MUC3B, CCL13, BIRC5, LAMA3

Column: NIHMS53739-supplement-6.xlsx-Gene_sets-Unnamed_104
Caption: The list of the specific gene sets analysed and their sources are available in **Supplementary Table 4**
Genes (13): RASGRF1, DLGAP5, IL36G, TBXA2R, HOXC6, PDGFC, RASSF6, LAMB1, PAK1, KLK7, GUCY1B1, GLDC, CDCA3

Column: NIHMS53739-supplement-6.xlsx-Gene_sets-Unnamed_105
Caption: The list of the specific gene sets analysed and their sources are available in **Supplementary Table 4**
Genes (13): PPP1R12A, PLAT, APP, BCAR3, TMT1A, HPSE, GZMB, LAMB3, MTUS2, FMN2, SERPINE2, DUSP6, CCR2

Column: NIHMS53739-supplement-6.xlsx-Gene_sets-Unnamed_106
Caption: The list of the specific gene sets analysed and their sources are available in **Supplementary Table 4**
Genes (11): E2F4, CCL19, MAD2L1, DDX51, FADS1, LAMC2, DEPDC1B, HRAS, DNAJC6, POLA1, SOD2

Column: NIHMS53739-supplement-6.xlsx-Gene_sets-Unnamed_107
Caption: The list of the specific gene sets analysed and their sources are available in **Supplementary Table 4**
Genes (13): AKR1C1, IER3, EIF2B5, MCM5, CXCL6, TUBB, HPCAL1, SAMHD1, BDNF, RXRB, E2F1, AHNAK, LATS2

Column: NIHMS53739-supplement-6.xlsx-Gene_sets-Unnamed_108
Caption: The list of the specific gene sets analysed and their sources are available in **Supplementary Table 4**
Genes (13): GZMA, RRP12, IL11, TOP2A, SCNN1A, DNAJB4, PLAAT1, NDRG1, TNC, LGALS1, CCL1, ZWINT, GOLGA4

Column: NIHMS53739-supplement-6.xlsx-Gene_sets-Unnamed_109
Caption: The list of the specific gene sets analysed and their sources are available in **Supplementary Table 4**
Genes (14): IL13RA2, CXCL1, ITPRIP, HS3ST1, CADM4, MKNK1, LGALS3BP, MAL, ZNF169, MTFR2, HAS3, MEGF6, LOXL2, NAP1L1

Column: NIHMS53739-supplement-6.xlsx-Gene_sets-Unnamed_110
Caption: The list of the specific gene sets analysed and their sources are available in **Supplementary Table 4**
Genes (14): GK2, MST1R, SKA3, TSPAN15, CYP7B1, EMP2, PTPN9, IL12B, NOTCH1, LMCD1, C6orf141, HSPB8, IQCF1, IL1A

Column: NIHMS53739-supplement-6.xlsx-Gene_sets-Unnamed_111
Caption: The list of the specific gene sets analysed and their sources are available in **Supplementary Table 4**
Genes (14): KANK1, RNF19B, PDK4, SLIT2, PTGS2, MFHAS1, KLF6, DLC1, IL1B, CDC20, MYBBP1A, ALYREF, LOXL2, SFRP1

Column: NIHMS53739-supplement-6.xlsx-Gene_sets-Unnamed_112
Caption: The list of the specific gene sets analysed and their sources are available in **Supplementary Table 4**
Genes (13): ST13, RIMS2, TMEFF2, PALLD, ELF3, CXCL8, TFPI2, MYC, LRP4, HELLS, PDIA4, SRGN, DOP1B

Column: NIHMS53739-supplement-6.xlsx-Gene_sets-Unnamed_113
Caption: The list of the specific gene sets analysed and their sources are available in **Supplementary Table 4**
Genes (13): RAB5A, ITPRIP, MAP2K1, NLRP1, SLC1A3, TLCD4, TRIP13, SCARA3, IL1RN, RALB, INPP1, IL21R, GSDMB

Column: NIHMS53739-supplement-6.xlsx-Gene_sets-Unnamed_114
Caption: The list of the specific gene sets analysed and their sources are available in **Supplementary Table 4**
Genes (13): NUCLEOLIN, MYT1, F3, FERMT2, ZCCHC24, CTSD, KIF4A, EBI3, INHBA, MAP4K4, SCHIP1, PTGS2, S1PR1

Column: NIHMS53739-supplement-6.xlsx-Gene_sets-Unnamed_115
Caption: The list of the specific gene sets analysed and their sources are available in **Supplementary Table 4**
Genes (12): NDE1, SLC16A5, SLC2A3, KNL1, CXCL2, GK, LPAR4, JAG1, BTG1, ARHGAP28, IRX2, MCAM

Column: NIHMS53739-supplement-6.xlsx-Gene_sets-Unnamed_116
Caption: The list of the specific gene sets analysed and their sources are available in **Supplementary Table 4**
Genes (14): NSD2, KCNK3, SLC39A9, ADAMDEC1, ZNF335, OSM, UBASH3B, ITGA2, MOB3A, QRFPR, MMP10, HAS2, ANKRD28, NFKB2

Column: NIHMS53739-supplement-6.xlsx-Gene_sets-Unnamed_117
Caption: The list of the specific gene sets analysed and their sources are available in **Supplementary Table 4**
Genes (14): RNF34, ANLN, LIFR, BUB1B, CCL28, ITPR3, ADSS1, HEY1, FST, ZNF546, CD40LG, CD44, MMP13, NGFR

Column: NIHMS53739-supplement-6.xlsx-Gene_sets-Unnamed_118
Caption: The list of the specific gene sets analysed and their sources are available in **Supplementary Table 4**
Genes (11): TNF, NCAPH, MMP3, SLC2A1, SAA1, JUNB, HSPA2, GLRB, SPARC, HIC2, MICAL1

Column: NIHMS53739-supplement-6.xlsx-Gene_sets-Unnamed_119
Caption: The list of the specific gene sets analysed and their sources are available in **Supplementary Table 4**
Genes (15): HIVEP3, INHBA, GRB14, PNRC1, NBL1, NEXN, MEOX1, MCM6, LOX, SV2C, TNFAIP3, NIT1, HEG1, RACGAP1, KCNK1

Column: NIHMS53739-supplement-6.xlsx-Gene_sets-Unnamed_120
Caption: The list of the specific gene sets analysed and their sources are available in **Supplementary Table 4**
Genes (14): PATZ1, SOCS1, PKMYT1, SOX7, SRSF11, NEDD9, LIMA1, KCNN4, SLC20A1, NR4A2, MYB, ANK2, TMT1A, LRRN3

Column: NIHMS53739-supplement-6.xlsx-Gene_sets-Unnamed_121
Caption: The list of the specific gene sets analysed and their sources are available in **Supplementary Table 4**
Genes (13): SCML2, LRRTM2, ZBTB16, IDO1, NFIL3, DRP2, SH3RF2, TACC2, PRKAB2, FAS, FBN2, NOP56, MELK

Column: NIHMS53739-supplement-6.xlsx-Gene_sets-Unnamed_122
Caption: The list of the specific gene sets analysed and their sources are available in **Supplementary Table 4**
Genes (13): TTK, TNFSF10, ITGAM, IL17RB, STK38L, AGR2, FOXM1, ZNF460, NUF2, MAD2L1, NOL6, NFYA, VLDLR

Column: NIHMS53739-supplement-6.xlsx-Gene_sets-Unnamed_123
Caption: The list of the specific gene sets analysed and their sources are available in **Supplementary Table 4**
Genes (12): SMIM3, ING5, JDP2, DUSP4, NOLC1, COL4A4, WDHD1, FGF9, RGS1, SERPINA3, MAF, DICER1

Column: NIHMS53739-supplement-6.xlsx-Gene_sets-Unnamed_124
Caption: The list of the specific gene sets analysed and their sources are available in **Supplementary Table 4**
Genes (13): HYCC2, ADAMTSL4, DUSP4, ATXN3L, TNFRSF12A, PIK3C2B, CXCL3, C2CD5, NINJ1, MAL, NPM1, GRAMD2A, POLQ

Column: NIHMS53739-supplement-6.xlsx-Gene_sets-Unnamed_125
Caption: The list of the specific gene sets analysed and their sources are available in **Supplementary Table 4**
Genes (14): PRELP, ITPR1, SOS1, SGMS1, CCNF, NPPB, MTIF3, CCL2, PLAAT3, OSGIN2, RPN1, MAP3K14, NRP1, PNLIPRP3

Column: NIHMS53739-supplement-6.xlsx-Gene_sets-Unnamed_126
Caption: The list of the specific gene sets analysed and their sources are available in **Supplementary Table 4**
Genes (13): FOXM1, MYBL2, MYBBP1A, CRYM, MT1X, MET, MTCL1, IRAK2, SUGCT, TXK, TMPO, FRY, NPTXR

Column: NIHMS53739-supplement-6.xlsx-Gene_sets-Unnamed_127
Caption: The list of the specific gene sets analysed and their sources are available in **Supplementary Table 4**
Genes (13): MS4A4A, CHST9, SERINC2, IL33R, MLEC, MCF2, AQP3, NUAK2, PMP22, TAB2, TNS1, COL8A1, NTF4

Column: NIHMS53739-supplement-6.xlsx-Gene_sets-Unnamed_128
Caption: The list of the specific gene sets analysed and their sources are available in **Supplementary Table 4**
Genes (11): SLC6A15, ELOVL5, COL8A1, ITPRIPL2, HMGB2, GUCA1A, PLEC, TRAF1, FRMD4B, MTHFR, NUCB2

Column: NIHMS53739-supplement-6.xlsx-Gene_sets-Unnamed_129
Caption: The list of the specific gene sets analysed and their sources are available in **Supplementary Table 4**
Genes (15): POLA2, VEPH1, KLK10, GADD45G, PIK3R3, OGFRL1, CYP2B6, ITPRIP, PTGS2, DUSP4, SYDE2, MXD1, FGF9, MMP12, NUFIP1

Column: NIHMS53739-supplement-6.xlsx-Gene_sets-Unnamed_130
Caption: The list of the specific gene sets analysed and their sources are available in **Supplementary Table 4**
Genes (14): KLF5, PTGR1, PPRC1, EZR, PRDM1, SERPINB13, DENND4A, MYCL, FEZ1, PMAIP1, OSBP2, PPP1R12A, P4HA1, RFC5

Column: NIHMS53739-supplement-6.xlsx-Gene_sets-Unnamed_131
Caption: The list of the specific gene sets analysed and their sources are available in **Supplementary Table 4**
Genes (15): SOD2, TLCD4, PLEKHA6, NNMT, PA2G4, TOR1AIP1, CIT, SHMT1, RNF144A, CLCA2, E2F7, DCUN1D3, LPL, P4HA3, CCNA2

Column: NIHMS53739-supplement-6.xlsx-Gene_sets-Unnamed_132
Caption: The list of the specific gene sets analysed and their sources are available in **Supplementary Table 4**
Genes (14): DSG3, PADI3, AJUBA, PAICS, ADAM19, ANXA3, LDLR, FOXS1, POLG, NCOA3, NUAK1, ASF1B, KLRC4, MKI67

Column: NIHMS53739-supplement-6.xlsx-Gene_sets-Unnamed_133
Caption: The list of the specific gene sets analysed and their sources are available in **Supplementary Table 4**
Genes (14): PC, OSBPL11, CCN1, PPP1R10, DMD, NHLH2, FOLH1, RAET1E, ZNF385B, SSR3, GSTA1, IMMT, PCBP3, LGALS8

Column: NIHMS53739-supplement-6.xlsx-Gene_sets-Unnamed_134
Caption: The list of the specific gene sets analysed and their sources are available in **Supplementary Table 4**
Genes (13): TNNT2, ANLN, LTBP3, SGSM2, PCDH1, PRC1, PDE4B, EMC1, PAWR, CLCA2, LHFPL2, WT1, PCOLCE2

Column: NIHMS53739-supplement-6.xlsx-Gene_sets-Unnamed_135
Caption: The list of the specific gene sets analysed and their sources are available in **Supplementary Table 4**
Genes (14): TMEM119, FURIN, PCDH7, MDFIC, RAD51, TRPA1, S1PR3, RHBDF1, LIF, HIRA, ARSJ, TWNK, LILRA3, IL20RB

Column: NIHMS53739-supplement-6.xlsx-Gene_sets-Unnamed_136
Caption: The list of the specific gene sets analysed and their sources are available in **Supplementary Table 4**
Genes (13): GAPDH, LPAR4, PES1, PDCD6IP, PIK3CG, TRPM1, KIF4A, EREG, SDC4, DUSP1, GLDC, SHCBP1, ALG12

Column: NIHMS53739-supplement-6.xlsx-Gene_sets-Unnamed_137
Caption: The list of the specific gene sets analysed and their sources are available in **Supplementary Table 4**
Genes (12): GREM1, PKNOX2, PDGFA, SKA1, FBN2, DERPC, SERPINB13, FMN2, PFKM, ACTB, PRKAB2, FAM110C

Column: NIHMS53739-supplement-6.xlsx-Gene_sets-Unnamed_138
Caption: The list of the specific gene sets analysed and their sources are available in **Supplementary Table 4**
Genes (13): DNM3, PHB1, PTGER2, RTKN2, SGK1, SPOCK3, PHLDA1, MAST4, PDLIM7, LIMD2, CEL, PMCH, PIK3C2B

Column: NIHMS53739-supplement-6.xlsx-Gene_sets-Unnamed_139
Caption: The list of the specific gene sets analysed and their sources are available in **Supplementary Table 4**
Genes (12): PLEKHF2, SERPINE1, PHF1, ZBTB43, TACC3, MMD, DEPDC1B, MGST3, PTTG1, ACTA2, POU4F1, PCDH9

Column: NIHMS53739-supplement-6.xlsx-Gene_sets-Unnamed_140
Caption: The list of the specific gene sets analysed and their sources are available in **Supplementary Table 4**
Genes (11): IDI1, BDP1, GPNMB, PLAU, CDCA8, PKP1, BICD1, AGAP1, PPP1R16B, FANCF, BDNF

Column: NIHMS53739-supplement-6.xlsx-Gene_sets-Unnamed_141
Caption: The list of the specific gene sets analysed and their sources are available in **Supplementary Table 4**
Genes (12): ZWINT, AMOT, PKP2, PLEC, ARPC5, BSPRY, STK35, EXOSC9, SLC7A5, TOP2A, TSPAN1, CYTH1

Column: NIHMS53739-supplement-6.xlsx-Gene_sets-Unnamed_142
Caption: The list of the specific gene sets analysed and their sources are available in **Supplementary Table 4**
Genes (12): SLC3A2, PMM2, PLEK2, PPP1R15A, CDCA2, GKAP1, PTGER2, LRRC1, SKP2, SERPINB2, CHSY1, UBASH3B

Column: NIHMS53739-supplement-6.xlsx-Gene_sets-Unnamed_143
Caption: The list of the specific gene sets analysed and their sources are available in **Supplementary Table 4**
Genes (13): GUCA1A, PNPT1, AKR1B10, CAMK2N1, HSPB7, PLOD2, ZNF169, PTX3, EHBP1L1, PLK4, LRAT, CLIC5, KRT6B

Column: NIHMS53739-supplement-6.xlsx-Gene_sets-Unnamed_144
Caption: The list of the specific gene sets analysed and their sources are available in **Supplementary Table 4**
Genes (14): MCM7, NECTIN3, PRICKLE1, POC1A, TSPAN15, COL4A1, PKNOX2, RASSF6, FLAD1, CORO2A, FOLH1, CASP10, TMEM123, LRP8

Column: NIHMS53739-supplement-6.xlsx-Gene_sets-Unnamed_145
Caption: The list of the specific gene sets analysed and their sources are available in **Supplementary Table 4**
Genes (14): CDC6, RBM3, CTSC, NEK2, LYVE1, RASA2, CXCL1, SLC44A2, PROCR, THBS1, LYN, GNE, CCNB1, PDP1

Column: NIHMS53739-supplement-6.xlsx-Gene_sets-Unnamed_146
Caption: The list of the specific gene sets analysed and their sources are available in **Supplementary Table 4**
Genes (12): TRAF5, CHST6, CYP4F2, TUFT1, CIP2A, RASGRP1, CYTH2, CDC20, POLQ, PRSS22, HNRNPL, BLNK

Column: NIHMS53739-supplement-6.xlsx-Gene_sets-Unnamed_147
Caption: The list of the specific gene sets analysed and their sources are available in **Supplementary Table 4**
Genes (13): NFKBIZ, RAD51AP1, RYR2, CERS6, ALDH3B1, PTGFRN, RIMS2, CENPU, RAI2, PALM2AKAP2, RBMS1, RABEPK, NFKB1

Column: NIHMS53739-supplement-6.xlsx-Gene_sets-Unnamed_148
Caption: The list of the specific gene sets analysed and their sources are available in **Supplementary Table 4**
Genes (12): NSD2, RPL13, CARD10, PTK2B, MAP1LC3B, CTTNBP2NL, RAB5A, OR1E1, LPCAT1, BCL11A, GPRC5A, RDX

Column: NIHMS53739-supplement-6.xlsx-Gene_sets-Unnamed_149
Caption: The list of the specific gene sets analysed and their sources are available in **Supplementary Table 4**
Genes (14): CENPN, TRIB3, ZMAT3, RGS2, TACC3, CCDC28B, RCL1, MME, MBNL2, CKS2, PTGS2, RNASE7, PTPRG, ELOC

Column: NIHMS53739-supplement-6.xlsx-Gene_sets-Unnamed_150
Caption: The list of the specific gene sets analysed and their sources are available in **Supplementary Table 4**
Genes (12): ST6GAL2, NKX2-5, MCL1, TUBA8, SMPD3, SRF, R3HCC1, RHBDF1, ARHGAP32, SLC25A15, SNCA, GAL3ST1

Column: NIHMS53739-supplement-6.xlsx-Gene_sets-Unnamed_151
Caption: The list of the specific gene sets analysed and their sources are available in **Supplementary Table 4**
Genes (14): PKP2, IL1R1, NT5M, RCC2, RPP40, PRSS23, MDH1, DUOX1, ZNF462, RASGRP1, ZNF335, CENPK, SOD3, RIPK2

Column: NIHMS53739-supplement-6.xlsx-Gene_sets-Unnamed_152
Caption: The list of the specific gene sets analysed and their sources are available in **Supplementary Table 4**
Genes (12): RNF34, DEPDC1, RNASE2, RECK, TMEM47, RNFT2, TIMP2, FAM219A, ECT2, FZD10, S100A9, HNRNPM

Column: NIHMS53739-supplement-6.xlsx-Gene_sets-Unnamed_153
Caption: The list of the specific gene sets analysed and their sources are available in **Supplementary Table 4**
Genes (12): PILRA, BLM, MFAP5, SLC16A6, RRP9, GINS2, MFAP2, RHOQ, HPGD, RIPK2, IL6R, RSAD2

Column: NIHMS53739-supplement-6.xlsx-Gene_sets-Unnamed_154
Caption: The list of the specific gene sets analysed and their sources are available in **Supplementary Table 4**
Genes (13): RHOC, RHPN1, LIMA1, ZNF419, IFIT1, APLP2, SPARC, PRKX, SGO2, S100P, ATP13A3, EXOSC5, CLMP

Column: NIHMS53739-supplement-6.xlsx-Gene_sets-Unnamed_155
Caption: The list of the specific gene sets analysed and their sources are available in **Supplementary Table 4**
Genes (13): MCM10, RPAP1, RUNX1, STEAP2, ALDH2, CLEC4E, CLIC3, COL4A1, JUND, UBAP1, LRP8, MEX3B, SATB1

Column: NIHMS53739-supplement-6.xlsx-Gene_sets-Unnamed_156
Caption: The list of the specific gene sets analysed and their sources are available in **Supplementary Table 4**
Genes (12): BCL2L1, SAT1, CNN2, CDKN3, SELE, PTAFR, PKMYT1, GNRHR, RNF149, SLC7A8, NDOR1, APH1A

Column: NIHMS53739-supplement-6.xlsx-Gene_sets-Unnamed_157
Caption: The list of the specific gene sets analysed and their sources are available in **Supplementary Table 4**
Genes (13): SLC11A2, USP46, NT5E, CEP152, FBN2, HIC2, CFI, MAPKAPK2, UTP14A, PRKAG2, HSPA9, RRAS, SPECC1

Column: NIHMS53739-supplement-6.xlsx-Gene_sets-Unnamed_158
Caption: The list of the specific gene sets analysed and their sources are available in **Supplementary Table 4**
Genes (12): ZFP36, KRT13, SERPINB1, MMP16, NUF2, HMMR, SLC35F2, DNAJB4, GSE1, ZC2HC1C, CDC6, SLC22A4

Column: NIHMS53739-supplement-6.xlsx-Gene_sets-Unnamed_159
Caption: The list of the specific gene sets analysed and their sources are available in **Supplementary Table 4**
Genes (13): FAM219A, MID1, ESRP1, LDB3, RTN4R, SLC38A1, IGDCC4, SFXN4, COL4A4, SOHLH2, SMG7, TNFAIP6, UBE2N

Column: NIHMS53739-supplement-6.xlsx-Gene_sets-Unnamed_160
Caption: The list of the specific gene sets analysed and their sources are available in **Supplementary Table 4**
Genes (13): ANKEF1, SCHIP1, BIRC5, SLC12A8, KMT2C, ODF2, SOX4, PREPL, EXPH5, CSF3, RFC4, DAXX, SLC39A8

Column: NIHMS53739-supplement-6.xlsx-Gene_sets-Unnamed_161
Caption: The list of the specific gene sets analysed and their sources are available in **Supplementary Table 4**
Genes (11): SLC19A1, GAS6, SERPINE1, NIFK, PIK3C2B, CDT1, SOS1, MMP14, PTPN7, GABBR1, PLEC

Column: NIHMS53739-supplement-6.xlsx-Gene_sets-Unnamed_162
Caption: The list of the specific gene sets analysed and their sources are available in **Supplementary Table 4**
Genes (14): CNN2, AMPD3, AMOTL2, PTPRR, SFN, SPINT2, RFC3, MRGPRX3, RAB23, SLC29A2, SPRR1A, SERPINH1, MTIF3, VPS13D

Column: NIHMS53739-supplement-6.xlsx-Gene_sets-Unnamed_163
Caption: The list of the specific gene sets analysed and their sources are available in **Supplementary Table 4**
Genes (14): MNAT1, FKBP5, SSBP2, EHF, TNS4, SLC6A8, FOXM1, SYTL4, SLC25A37, GJA5, KDM4D, SGK1, LPAR4, TNFAIP2

Column: NIHMS53739-supplement-6.xlsx-Gene_sets-Unnamed_164
Caption: The list of the specific gene sets analysed and their sources are available in **Supplementary Table 4**
Genes (13): GLS2, PMP22, ST6GAL1, ERG, PPFIBP1, SH3GL3, ZFP36, RRAS2, SLITRK6, NEIL3, SPC24, SORBS1, MTUS1

Column: NIHMS53739-supplement-6.xlsx-Gene_sets-Unnamed_165
Caption: The list of the specific gene sets analysed and their sources are available in **Supplementary Table 4**
Genes (14): MYD88, PLEC, SMTN, PCLAF, GPT2, SAMD4B, FYN, APOL2, ABLIM3, IBA57, SIPA1L2, PLAUR, ST8SIA1, CFLAR

Column: NIHMS53739-supplement-6.xlsx-Gene_sets-Unnamed_166
Caption: The list of the specific gene sets analysed and their sources are available in **Supplementary Table 4**
Genes (14): SLC12A7, CTDP1, SHROOM3, SMURF1, FGF9, VEGFA, STK17B, FOLR3, ETV1, ZSCAN2, NUDT10, NEK2, NAV3, BRCA1

Column: NIHMS53739-supplement-6.xlsx-Gene_sets-Unnamed_167
Caption: The list of the specific gene sets analysed and their sources are available in **Supplementary Table 4**
Genes (13): EZR, DNAH11, SLC16A3, GAS2L3, SORD, CHMP4B, ARL14, GLIPR2, PRDM11, NDRG1, SULF1, FGF5, SH3PXD2B

Column: NIHMS53739-supplement-6.xlsx-Gene_sets-Unnamed_168
Caption: The list of the specific gene sets analysed and their sources are available in **Supplementary Table 4**
Genes (13): COL16A1, SUV39H2, CCNA2, SLC20A1, P3H2, GMNN, NFIB, CCAR2, SORL1, RRM2, IFNA2, GADD45G, SELENOP

Column: NIHMS53739-supplement-6.xlsx-Gene_sets-Unnamed_169
Caption: The list of the specific gene sets analysed and their sources are available in **Supplementary Table 4**
Genes (14): TBC1D24, ING3, CBLC, TM4SF4, VSNL1, NOLC1, AKT1S1, SLC25A15, JMJD6, PCDH7, NAV1, NME1, MED16, SPTAN1

Column: NIHMS53739-supplement-6.xlsx-Gene_sets-Unnamed_170
Caption: The list of the specific gene sets analysed and their sources are available in **Supplementary Table 4**
Genes (12): IFRD1, STIP1, SPTB, SLC26A1, CENPW, ASF1B, ATP4B, RAB23, PPP4R4, NT5E, DYNC1H1, TMOD1

Column: NIHMS53739-supplement-6.xlsx-Gene_sets-Unnamed_171
Caption: The list of the specific gene sets analysed and their sources are available in **Supplementary Table 4**
Genes (13): TNIK, SLC6A15, ID4, UBE3D, BIN1, STMN1, ERCC4, SRM, MICAL2, SLC34A2, SLC5A7, LMNB2, TTK

Column: NIHMS53739-supplement-6.xlsx-Gene_sets-Unnamed_172
Caption: The list of the specific gene sets analysed and their sources are available in **Supplementary Table 4**
Genes (13): SLC35B2, RIPK4, ODC1, DDAH1, RBL1, BORA, ANLN, BTG4, CXCL2, SSH3, TOP2A, TOLLIP, GCLC

Column: NIHMS53739-supplement-6.xlsx-Gene_sets-Unnamed_173
Caption: The list of the specific gene sets analysed and their sources are available in **Supplementary Table 4**
Genes (14): RHOF, CCBE1, GAB1, HYCC2, NOS2, RAD51, OSR1, TOX, STMN3, CLCA2, ETNPPL, CENPE, RPL39L, SLC39A13

Column: NIHMS53739-supplement-6.xlsx-Gene_sets-Unnamed_174
Caption: The list of the specific gene sets analysed and their sources are available in **Supplementary Table 4**
Genes (13): SHCBP1, SLC41A2, SPAG1, ZNF333, RNF125, KDR, APOL2, RBBP8, ATP6V0A4, PALMD, SCFD2, TMEM38B, TP53BP2

Column: NIHMS53739-supplement-6.xlsx-Gene_sets-Unnamed_175
Caption: The list of the specific gene sets analysed and their sources are available in **Supplementary Table 4**
Genes (13): LRRC3, CDC7, EHD4, CCND1, SUPV3L1, SLC9A2, MYOT, NAMPT, TPK1, ACTA2, SKA1, S100A6, CACNA2D3

Column: NIHMS53739-supplement-6.xlsx-Gene_sets-Unnamed_176
Caption: The list of the specific gene sets analysed and their sources are available in **Supplementary Table 4**
Genes (13): NCR2, PSD3, SLCO5A1, TCEAL2, TUBB2B, KLK7, HSP90B1, GORAB, RTKN2, CD274, UBL3, TAF4B, CTNNA1

Column: NIHMS53739-supplement-6.xlsx-Gene_sets-Unnamed_177
Caption: The list of the specific gene sets analysed and their sources are available in **Supplementary Table 4**
Genes (14): SKP2, KLK2, NPAS4, GNL3L, SPON2, UPP1, PHLDA1, SERPINE1, TCOF1, SLC7A5, SMAD7, PCDHB1, DNAJC6, MAOA

Column: NIHMS53739-supplement-6.xlsx-Gene_sets-Unnamed_178
Caption: The list of the specific gene sets analysed and their sources are available in **Supplementary Table 4**
Genes (12): ANXA4, COL19A1, SPAG5, UNC93B1, SMOX, CTLA4, NCAPH, IQGAP3, PCDH7, UBIAD1, PHLDA2, VDR

Column: NIHMS53739-supplement-6.xlsx-Gene_sets-Unnamed_179
Caption: The list of the specific gene sets analysed and their sources are available in **Supplementary Table 4**
Genes (11): CCNB1, ARHGAP28, PRTFDC1, TFB2M, PI3, CDCA7L, LPA, SRSF11, XCL1, IL36A, SORCS2

Column: NIHMS53739-supplement-6.xlsx-Gene_sets-Unnamed_180
Caption: The list of the specific gene sets analysed and their sources are available in **Supplementary Table 4**
Genes (12): SF1, TYMS, TGM1, BDP1, PIAS1, CLCA2, GAS2L3, WDR4, PAX4, SPHK1, ARG1, DKK1

Column: NIHMS53739-supplement-6.xlsx-Gene_sets-Unnamed_181
Caption: The list of the specific gene sets analysed and their sources are available in **Supplementary Table 4**
Genes (13): PPRC1, PIK3CD, CA2, RAB34, TP63, KIF14, KIF11, TOP2A, TSGA10, GLYR1, SPSB1, TINF2, PIDD1

Column: NIHMS53739-supplement-6.xlsx-Gene_sets-Unnamed_182
Caption: The list of the specific gene sets analysed and their sources are available in **Supplementary Table 4**
Genes (11): PCOLCE, RNASE7, PTPN3, MFAP5, PIM1, LHFPL6, CCL2, TNFAIP2, CENPA, MYL10, ST6GAL1

Column: NIHMS53739-supplement-6.xlsx-Gene_sets-Unnamed_183
Caption: The list of the specific gene sets analysed and their sources are available in **Supplementary Table 4**
Genes (13): CPM, MCM5, GDF15, SLC37A2, TUBA1A, SACS, ST6GALNAC2, PCDH7, FOXO4, UBASH3B, RBM14, NEFL, SGCE

Column: NIHMS53739-supplement-6.xlsx-Gene_sets-Unnamed_184
Caption: The list of the specific gene sets analysed and their sources are available in **Supplementary Table 4**
Genes (13): CCNF, STK10, CTSC, TRH, ACACB, AKR1C3, FGFR1, VAMP1, CUL4B, BCAP29, PLAUR, RASSF6, COL4A3

Column: NIHMS53739-supplement-6.xlsx-Gene_sets-Unnamed_185
Caption: The list of the specific gene sets analysed and their sources are available in **Supplementary Table 4**
Genes (13): MCAM, CYP1A1, TNFRSF11A, PAK3, SYNGR1, OPLAH, PRC1, SGPP2, PLK4, CORO2B, PLXNA2, VMP1, CTSH

Column: NIHMS53739-supplement-6.xlsx-Gene_sets-Unnamed_186
Caption: The list of the specific gene sets analysed and their sources are available in **Supplementary Table 4**
Genes (11): FAM174B, STAMBPL1, COL4A1, IDH2, SAPCD2, GAD2, COL4A3, EDNRA, SYNJ1, WDR12, SLC1A5
